Paper: PMC10644664
Gene lists read by software from the paper's tables and supplementary files (Rummagene). Names were converted to human gene symbols, whatever the organism studied; row order is not kept.

Column: 13018_2023_Article_4352.nxml--Target_protein
Caption: As described above, caffeine, curculigoside, orcinol glucoside, orcin, and **2**  Information on the molecular dockingMMP9JUNPTGS2BDNFPTPRC
Genes (5): BDNF, JUN, PTPRC, PTGS2, MMP9
